Paper: PMC12862513
Source: Rummagene, which extracts columns of genes from supplementary tables. Genes are given as human symbols even where the study used another organism, and not in the table's order.

Column: AJHB-38-e70212.nxml-TABLE_1-Gene_s_involved
Genes (14): GNAS RUNX2 TBX5 SHOX MECP2 ESCO2 COMP SLC26A2 COL2A1 FBN1 SOX9 FGFR2 FGFR3 PTCH1
